Paper: PMC12174768
Gene lists read by software from the paper's tables and supplementary files (Rummagene). Names were converted to human gene symbols, whatever the organism studied; row order is not kept.

Column: ol-30-02-15130.nxml-Table_I-Gene
Genes (10): ARID1A, BRAF, BRCA1, BRCA2, CDKN2A, KRAS, NF1, PTEN, RAD51, TP53
